Paper: PMC5943412
Source: Rummagene, which extracts columns of genes from supplementary tables. Genes are given as human symbols even where the study used another organism, and not in the table's order.

Column: 41416_2018_46_MOESM3_ESM.docx-0-Gene
Caption: genes known to be mutated in melanoma was used (genes listed in Supplemental Table **1**)  Supplementary Table 1
Genes (28): ARID1A, ARID2, BAP1, BRAF, CDK4, CDKN2A, CTNNB1, EZH2, FBXW7, GNA11, GNAQ, HRAS, IDH1, KIT, KRAS, MAP2K1, MAP2K2, MITF, NF1, NRAS, PIK3CA, PIK3R1, PTEN, RAC1, SF3B1, SMARCA4, TP53, WT1

Column: 41416_2018_46_MOESM4_ESM.xlsx-Tabelle-Gene_Cards
Caption: Activating BRAFV600E (c.1799A>T) mutations were detected in 16/63 (**2**)  Supplementary Table 2
Genes (29): ARID1A, ARID2, BAP1, BRAF, CDK4, CTNNB1, EZH2, FBXW7, FLT4, GNA11, GNAQ, HRAS, IDH1, KIT, KRAS, MAP2K1, MAP2K2, MITF, NF1, NRAS, PIK3CA, PIK3R1, PTEN, RAC1, SF3B1, SMARCA4, TERT, TP53, WT1

Column: 41416_2018_46_MOESM4_ESM.xlsx-Tabelle-gene_name_Homo_sapiens_ensembl_v74_mRNA
Caption: Activating BRAFV600E (c.1799A>T) mutations were detected in 16/63 (**2**)  Supplementary Table 2
Genes (30): ARID1A, ARID2, BAP1, BRAF, CDK4, CDKN2A, CTNNB1, EZH2, FBXW7, FLT4, GNA11, GNAQ, HRAS, IDH1, KIT, KRAS, MAP2K1, MAP2K2, MITF, NF1, NRAS, PIK3CA, PIK3R1, PTEN, RAC1, SF3B1, SMARCA4, TERT, TP53, WT1
